Gene lists read by software from the paper's tables and supplementary files (Rummagene). Names were converted to human gene symbols, whatever the organism studied; row order is not kept.

Genes (118): LEMD1, RANGRF, OASL, METTL23, GHDC, DNAJC22, CCL2, TCTA, TAS2R20, LRRC56, STEAP3, DYNLT2, NXNL2, NRN1L, CREG1, AGR2, TAS2R31, TRIM52, SLC16A5, TMEM69, ZSCAN16, TMEM220, DLX4, ASB16, PRXL2B, BTBD19, ZWILCH, KLHL27, SLC12A3, NLRX1, TAF11, PTGR2, TSPYL4, ATP6V0A4, PRDX2, HSD17B14, ZG16B, PABPC1L, MUSTN1, GP1BA, LXN, SYCP2, RNF207, DCST2, BPIFA2, CHML, GDF15, PROCA1, NABP2, PRG2, CREG2, C1RL, ALPP, SLC16A6, CD37, HYAL1, KIFC2, FOXRED1, DELE1, EME2, POGLUT2, C1QTNF3, KLHL31, DCN, S100A2, NUP43, ZNF738, NAT16, TPGS2, RFX5, TMT1A, PLEKHN1, LCTL, APOL2, ZNF37A, SLC66A3, TMEM150A, SPATA33, CEACAM19, PRAF2, TNFRSF13C, TAS2R19, NADSYN1, COMMD3, ASIC3, RNFT1, P2RX6, ADGRG2, RAB26, C21orf58, SH2D2A, DYNLT1, SACK1A, WFDC1, OLR1, ALPI, EIF2D, NTN3, NRBP2, CLDN9, CYP17A1, PSCA, SLC16A8, PPDPFL, CTSV, ALDH3A1, IFI44, KRT17, ALPG, HNRNPA3, PDAP1, VPREB3, U2AF1L4, ZNF594, KRT13, PHF7, GSTT1, SPAG4
Column: pgen.1003078.s013.xls-Sheet1-Unnamed_3
Caption: comprehensive coding gene dataset: ∼4% of the protein-coding genes showed changes greater than 2-fold (**Table S2**)  Table showing all protein-coding genes with RPKM >1 in a least one sample, not overlapping ncRNA genes, displaying more than 2 fold change in expression: UCSC genes (Based on RefSeq, UniProt, GenBank, CCDS and Comparative Genomics), with a protein ID (Uniprot, RefSeq protein or SwissProt), after removal of redundant genes.(XLS)  Click here for additional data file

Genes (338): BRI3BP, SEMA3B, FKBP3, TK2, SUMF2, SMIM29, GLRX5, PCCA, TSLIG2, HSPA9, ATP5F1B, EIF4G2, USP46, NRF1, DDX18, SF3B3, OIP5, ZNF785, RACK1, RPL37, PHLPP2, SLC71A2, H4C1, TGIF1, NELFA, FKBP14, DIPK1B, SYNCRIP, KANSL2, SEC14L1, ZBED3, ZNF814, TRIML2, TRIM45, MRPL46, PRKACB, SLC3A2, MTRR, PDPK1, XRCC5, ZDHHC11, RPL18A, TAF1D, LSM3, GPC5, ZNF460, SCD, PLAC8, RC3H2, LRIG2, ZNF143, ABCC4, PRRC2B, METTL14, FLVCR1, ZNF322, RPLP2, WHAMM, CLDN9, IER5L, CTDP1, VIPR2, TMEM107, CSKMT, RALGAPB, SAFB2, RPL30, DHRS3, RPL17, PMM1, GABPB1, PPIAL4G, CASTOR2, OGFRL1, TEX2, GAL3ST2, DGUOK, CRIM1, WAPL, RBP5, HMBOX1, CREBBP, PHRF1, ZNF675, RHBDF2, ZNFX1, EMP3, EPN2, RTCA, DLGAP5, CHUK, P2RY11, RAB42, TET2, RPL13A, RPLP1, KYAT3, TMEM167B, SLX9, PPAN, NDRG1, PPP1R26, CREBRF, UBAP2, ZNF800, ANXA2R, HNRNPR, ATG16L2, PHB2, ADGRE2, NUCLEOLIN, RPS3A, VEZF1, ARLN, IFITM2, C1QTNF3, FAM131A, SLC25A3, ZBTB37, TRAF7, ZNF8, SACK1G, PPP6R2, ERICH1, SRSF2, BAHCC1, PXN, RELL1, C18orf32, RPL23A, SMAD2, CCHCR1, TPPP, FYTTD1, RPL7A, KAZALD1, TCF7L2, CRCP, UEVLD, LBR, GMEB2, RPS20, TMEM18, GNL3, WDR43, ARL6, ZNF584, KRABD4, RAB30, IRX5, C15orf40, HOXA11, SLC35F5, DEMA1, CNOT11, RABGGTB, RPSA, PTBP1, EIF3A, SDC3, VPS13B, RPL21, VKORC1L1, PPIAL4A, PRKAG2, PDGFA, RPL32, ACAA2, MAPKAPK5, DFFA, RPS11, SETD6, EEF1B2, ZNF696, MYC, VPS53, RSRP1, YIPF4, EMSY, NUP50, ZFHX3, POLR1E, PABPC4, SLC25A6, MAPK9, RALA, PHF10, GCGR, CYREN, RPS8, SCYL1, NLGN2, DKC1, NTMT1, PEX12, NOP53, TRIO, GATD3, RREB1, RNASEH1, BNIP3, PTGES2, GPN2, PLS3, MGAT1, RPL10, NEMF, HNRNPC, TP53I13, SAMD11, TOMM7, ZNF543, MCMDC2, ITGAE, NCAPD2, FOXH1, ZNF408, HOXD9, RHOB, EIF5, ZNF10, CD81, MCM5, ZNF565, MLXIP, ILF3, MORC2, KCTD15, PRRC2A, SRCAP, ANXA2, NIPBL, TP53BP2, CYB5D2, PTCD3, TSR1, ZBTB35, PPP1R18, FAM174A, RPL3, RPL14, MBD4, RPS3, MED24, TRIM32, DR1, CPLANE1, RPS2, FOXC1, SUPT16H, GATB, CYSRT1, RPL39, RPL27A, DYNC2I1, FRG1, PAXIP1, RPL12, ZWILCH, ENSA, CFLAR, PPP4R3B, NOP56, AJM1, IMPA2, PDCD6IP, SEC61G, ALDH1A3, RASSF10, MAP1LC3B2, SNX5, BCL3, ZBTB26, RPS12, CCM2, USP22, CIRBP, FANCA, ANKRD36B, MRPL14, CFAP126, PDCD4, CHCHD1, CD68, GTPBP6, FBXW9, HRCT1, SLC20A1, LRPAP1, MAGED2, DHCR7, TTC5, ENO1, RPL13, ZNF236, NOP58, EEF2, ATP6V0D1, KMT2E, ZNG1E, TMED3, NAA38, NBPF15, CCNB1IP1, RPL23, USF3, KHDC4, SNRPB, ZNF845, CCAR1, ALG8, RASSF8, DMTF1, FBXO31, KCMF1, MATR3, NOP2, RAP1A, TCP1, RPS13, ISG15, SALL4, KPNA4, RPL5, WDR4, MAN2A2, ATP5IF1, STK26, SIK1, KLHDC4, SUGT1, PPP5C, DOCK1, CDKN2C, IPO13, BOLA3, MAGOH, CTPS1
Column: pgen.1003078.s015.xls-lncRNAcombined_complete_wStrand-Unnamed_9
Caption: a TSS, whereas only one lncRNA is found within 5-Kb downstream of a TSS (**Table S4**)  Table showing the expressed lncRNAs and their closest expressed protein-coding gene. Expression cutoff was defined as RPKM >1 in at least one sample.(XLS)  Click here for additional data file

Paper: PMC3499365
